Paper: PMC8677837
Source: Rummagene, which extracts columns of genes from supplementary tables. Genes are given as human symbols even where the study used another organism, and not in the table's order.

Column: Table1.DOCX-0-Gene
Caption: Click here for additional data file
Genes (12): TCF7L2, FGF1, EREG, GAPDH, RXFP2, PLXNB1, RLN1, CRP, AZU1, WFIKKN1, BPI, TAFA4
